Paper: PMC10558466 (part 1 of 2)
Source: Rummagene, which extracts columns of genes from supplementary tables. Genes are given as human symbols even where the study used another organism, and not in the table's order.

Column: 41598_2023_44174_MOESM13_ESM.xlsx-Table_S13-Unnamed_3
Caption: the aggressiveness of high MALAT1 levels observed in FL (Fig. 5b and Supplementary Table **S13**)  Supplementary Table S13
Genes (17): INPP5D, PRKACA, HMGB1, PSMB8, PSMD2, GSDMD, INPPL1, LMNB1, HSP90AA1, LYN, CAPZA1, GRB2, PIK3CD, HIF1A, CASP3, MAP2K3, TXLNA

Column: 41598_2023_44174_MOESM13_ESM.xlsx-Table_S13-Unnamed_6
Caption: the aggressiveness of high MALAT1 levels observed in FL (Fig. 5b and Supplementary Table **S13**)  Supplementary Table S13
Genes (6): GRB2, PRKACA, PIK3CD, LYN, INPP5D, INPPL1

Column: 41598_2023_44174_MOESM13_ESM.xlsx-Table_S13-Unnamed_9
Caption: the aggressiveness of high MALAT1 levels observed in FL (Fig. 5b and Supplementary Table **S13**)  Supplementary Table S13
Genes (16): NUDC, RBL2, MZT2B, LYN, MAU2, PSMD2, FKBPL, H2AZ1, HDAC1, GAR1, YWHAB, PSMB8, PRKACA, LMNB1, HSP90AA1, SUN2

Column: 41598_2023_44174_MOESM13_ESM.xlsx-Table_S13-Unnamed_12
Caption: the aggressiveness of high MALAT1 levels observed in FL (Fig. 5b and Supplementary Table **S13**)  Supplementary Table S13
Genes (13): MAU2, H2AZ1, MZT2B, LYN, PSMD2, PSMB8, HDAC1, PRKACA, RBL2, HSP90AA1, LMNB1, FKBPL, NUDC

Column: 41598_2023_44174_MOESM13_ESM.xlsx-Table_S13-Unnamed_15
Caption: the aggressiveness of high MALAT1 levels observed in FL (Fig. 5b and Supplementary Table **S13**)  Supplementary Table S13
Genes (9): PSMB8, NUDC, MZT2B, LMNB1, PSMD2, MAU2, PRKACA, H2AZ1, HSP90AA1

Column: 41598_2023_44174_MOESM13_ESM.xlsx-Table_S13-Unnamed_21
Caption: the aggressiveness of high MALAT1 levels observed in FL (Fig. 5b and Supplementary Table **S13**)  Supplementary Table S13
Genes (5): PRKACA, ABI1, HSP90AA1, ACTB, ACTG1

Column: 41598_2023_44174_MOESM13_ESM.xlsx-Table_S13-Unnamed_24
Caption: the aggressiveness of high MALAT1 levels observed in FL (Fig. 5b and Supplementary Table **S13**)  Supplementary Table S13
Genes (5): PSMB8, PSMD2, LYN, PIK3CD, GRB2

Column: 41598_2023_44174_MOESM13_ESM.xlsx-Table_S13-Unnamed_27
Caption: the aggressiveness of high MALAT1 levels observed in FL (Fig. 5b and Supplementary Table **S13**)  Supplementary Table S13
Genes (8): PSMB8, GRB2, YWHAB, PRKACA, ACTG1, IQGAP1, PSMD2, ACTB

Column: 41598_2023_44174_MOESM14_ESM.xlsx-Table_S14-Table_S14_Differentially_expressed_genes_between_MALAT1_high_vs_low_categories_in_FL_2_median_cutoff_pval_0_05
Caption: MALAT1 expression in FL#2 cohort we identified 26 genes (Supplementary Fig. S10 and Table **S14**)  Supplementary Table S14
Genes (26): CLIP4, TFPI2, DHRS9, ZNF804A, RNASE6, GNG11, ADM, PDGFD, BACE2, HSPB1, CD24, SIDT1, EGR2, MTCL1, RAB33A, RPS4Y1, FCER2, TOX, ABCB4, SLA, FAM169A, APOD, DUSP2, ROBO1, SYT17, IL7

Column: 41598_2023_44174_MOESM15_ESM.xlsx-Table_S15-Unnamed_2
Caption: lymphoma type (88% in FL and 99% in CLL) (Supplementary Fig. S11 and Table **S15**)  Supplementary Table S15
Genes (952): BTRC, WWP2, GTF2F2, PRKAR2A, CCL3, SERPINB2, SIRT1, CXCL10, UBE2H, KLHL20, RAB1A, DDX21, DOCK8, MYO9A, RND1, CEP70, WSB1, YWHAG, MTR, E2F6, CDC27, CLTC, HNRNPU, CHMP3, NR3C1, MDM4, CABLES1, SPSB1, REPS1, TGFBR1, NOL9, UBA6, IL5, RHEB, RAB3GAP1, CPD, TSG101, ATP6V1A, CDC40, LIN54, KIF1B, PPP6R3, PTPN1, CCT6A, AP1S3, GSK3B, PIK3CB, AREG, PSMD11, RBBP8, ATP6V1B2, H2BC21, FBXL4, APAF1, DOCK2, AP4E1, TRIB1, HSPA13, SLC3A2, TAOK1, TOR1AIP1, FBXW11, ID2, IL1B, PTPN11, JUN, PDCD4, PHACTR2, CRK, TUBA1C, SRSF7, DENND4C, TAF5, SRRM1, SNX18, TNFSF9, BIRC6, RANBP10, SNW1, RASA2, ATF2, MSI2, STRN, COG6, DEPDC1B, UBE2K, CNOT2, RBM22, CLASP2, TNRC6A, SMARCA5, CSNK2A2, TEX10, UBE2A, ACBD5, LDLR, UBE3C, DNAJA1, RAB18, WDR36, NIPBL, LAMA2, TERF2, EXOC5, SOS2, CCL4, CREB1, KIDINS220, SLC38A9, FAM13B, FBXO5, CUL2, ARHGAP15, TRAPPC10, BTBD1, FNIP2, KIFAP3, PRPF4, HSP90AB1, MEX3C, TCEA1, TNKS2, PPP3CA, SOD2, ID1, CHN1, ORC2, CD8B, TSPYL2, OTUD3, ATF3, GSR, WNT5A, TFDP2, MAP1LC3B, FRS2, FYTTD1, EXOC4, RAB21, PPP3CB, NUP98, ARNT, AGO3, MLH1, NCOA1, RAB33B, AGFG1, MMP9, ATP6V1E1, NLRP3, COPB2, CRKL, FOSB, RINT1, MIOS, WBP4, LTN1, TRIM39, CD209, HSPH1, FOS, PTGS2, LEMD3, HP, SMURF2, SEC61A2, ANLN, COG5, PSME4, DUSP5, KLHL9, CCNB1, MNAT1, PSMB2, ZMYM2, CDC5L, CASTOR2, PCM1, GNA13, KIF4A, ARHGAP26, WRN, ABCD3, PTPRJ, JAK2, TNFRSF13C, SGO1, ATP6V1C1, POLR2B, REPS2, PPP2R1A, TGS1, CREB3L2, SNRNP40, GOLGA4, PRKAR1A, SYS1, ROCK1, TTN, PPIL4, DCTN4, FBXL20, AP4S1, CD3D, SMC4, CENPE, MANEA, CUX1, RAB6A, UBE2Z, SEC23A, HPR, PRPF38A, PPP2R5E, TUBGCP3, NUP50, DDX46, KLHL21, PLCG2, ITCH, TRAF3, IL1RAP, SMC1B, WAPL, CHMP5, PSMA1, ATP2B1, GJB6, PMAIP1, ARHGEF4, FNIP1, SMAD2, LMNA, PDGFB, LRIG1, REL, PPP1R12B, CLIP1, IQGAP2, PSMD12, DCAF1, MAP2K1, TFRC, LYPLA1, DENND1A, ARL13B, GAB1, PIP5K1A, CSF3, NUP58, RBPJ, CNIH1, PPP3R1, NAA30, TP53BP2, CD300E, IL1RN, GMNN, HNRNPM, RAB8B, MAN1A1, DNAJA2, FXR1, PARD6B, TFG, SH3D19, NET1, CNOT7, CHMP2B, YWHAE, RALGAPA1, RAB8A, COMMD3-BMI1, HAUS2, AP1G1, PRKCQ, E2F8, TBL1XR1, PMM2, FAM135A, ERN1, STXBP3, WDR43, RPS6KA3, USP9X, SRGAP1, FGFR1OP2, RCHY1, DUSP2, NEDD1, KIR2DL4, TGFBR2, GCC2, TRMT5, KIF23, TXNL1, TRMT6, RANBP9, RAB30, LEO1, VCAM1, TIGAR, ATP6V0C, LRRFIP1, NRAS, TNIK, FARP2, RBSN, EGR1, THOC1, CENPF, PSMD1, CANX, CNEP1R1, UBE2W, COPS3, SF3A1, PAQR3, ITPR2, DBT, CCNT2, GOSR1, VPS37C, EPGN, S100A8, DYRK1A, CCL3L3, MDM2, RPP14, ICAM1, SETD9, IL1A, CYTH1, PPP1CC, SOS1, CYCS, RAP1A, NAPG, PRKACG, EREG, BCAS2, BNIP3L, ANXA1, MAPK6, WTAP, HNRNPA3, MAGT1, DYNC1I2, BCL10, DENND4A, NCOA3, RPS6KA5, MAN2A1, DNAJB1, H4C15, WIPF1, WWP1, NUP35, RAB11A, DENND6A, BLOC1S6, ALG13, ITK, CEP57, REST, RHOT1, MEF2A, COPB1, TLR4, E2F5, SYCP3, KIF11, IL2RA, DOCK7, RIN2, SYNJ1, RALGAPB, GADD45A, APC, CDK13, RNF14, COPS4, FOSL1, PTPN2, CNOT6L, WASF1, KPNA1, UBE2E2, SEH1L, CDC42EP3, HDAC2, GAPVD1, EXOC1, RPL22L1, RCOR1, TBC1D15, CDC42, CWC25, FBXL17, ARHGAP12, CALM2, HECTD2, SGK1, RACGAP1, HBS1L, AKAP9, RBL1, TAF9, CCNH, SEC24B, UBE2V1, BABAM2, WASF2, SIN3A, EIF4E, DYNLL1, TCP1, PLAUR, DOCK11, KIF18A, PLRG1, CENPC, SLC7A5, GNL3, RANBP2, SBF2, ACTR10, UBQLN1, CHM, MTF1, PSMD14, IFNAR2, PHC3, CSF2RA, MTMR1, VPS37A, PRCC, RAB9A, ITPR1, CDC73, ITGB1, BTG2, ORC5, ERBIN, CPSF6, PIM1, PRMT5, CD8A, IL10RB, RNF6, HSPA6, NDUFA5, IRS2, UBE2R2, MAN1A2, RPA4, MTREX, PPP6C, RIT1, GAB2, SND1, SEL1L, SH2D1A, CYRIB, CTSC, GALNT1, VPS4B, IL6ST, IL34, BUB1, WDR75, ARFGAP3, DLG2, ATP1B3, CLASP1, CITED2, SMG1, MAP2K4, CHUK, MAPK8, RNF115, PSMA3, PAK2, H1-2, H4C3, CPSF3, SLC17A5, NFE2L2, VEGFA, ARHGAP18, RNF138, SERPIND1, FBXL13, UBE2B, UPF2, EXO1, COPS2, SWAP70, ALS2, TAF4B, STAG1, TMOD3, UBA5, POLR2D, VANGL2, PIK3CA, TMED2, IQGAP3, BNIP1, NUP188, IFNAR1, TMEM87A, ELOC, EGR4, PPP2R5B, PAFAH1B2, METTL14, SLBP, APOOL, STX5, MAPK1, NDEL1, PPFIBP1, IFNG, PAIP1, PPP2R5C, ARF4, ORC4, ELOA2, ATP6V1D, NDE1, CEP76, PDS5B, ARHGAP11A, TRIM37, CD40LG, ATR, IL6, RPP30, ADAM17, BUD31, CD28, RAB2A, ANGPT2, OLR1, NUDT21, PTPN22, CDK8, SMNDC1, LONRF1, RNMT, DCAF13, NBEA, PNRC2, PDPK1, SEC22B, HSBP1, TAB2, EIF4A3, GLS, PDS5A, ISG20L2, HACE1, ST3GAL5, CD14, CXCL2, PAFAH1B1, UIMC1, DUSP10, RNF2, HEATR1, PRIM2, DIAPH2, CHD9, PSMA6, HBEGF, POLR2A, CDK1, THOC2, DNAJC7, SUPT4H1, UBE2D4, SMC1A, HUS1, FYB1, NRG1, PSEN1, UBE2E1, SUZ12, RRAS2, MCM6, PSMD5, MBTPS2, LRPPRC, MCM4, ESCO1, HSPE1, ATG7, TAF1L, SENP1, NCOR2, TENT4A, AP2B1, CCP110, GAN, CDC42SE2, YWHAZ, PSME3, VAMP3, BICD1, HSPA5, COG7, CDKAL1, RNF139, KAT2B, ARHGEF40, ATRX, BCL6, BLM, CXCL1, MYH11, PPP2R2D, GTF2H1, HIF1AN, PPM1B, BRWD1, DYNC1LI1, NAA35, SAR1B, TBK1, RRAD, CDC25A, MAP2K5, RICTOR, ZWILCH, NUP93, EZH2, SEC31A, EIF4E3, S100A10, ATP6V1H, PNO1, TXN, RAB5A, SRGN, PLK4, VAPB, RPA3, ARHGAP31, ZNRF2, ITGA6, DNAJC3, ADAM10, TNPO1, CXCL8, NEK7, RIC1, RAB3IP, UTP11, IL7R, CD3E, PPP2CA, KPNA4, ETF1, TRAT1, ECT2, POLR2K, MCPH1, JMJD1C, UBE3A, MIB1, VPS53, UCHL3, DAAM1, MARCHF6, TAF13, CTNNB1, XRN1, PHLDA1, HSPA4L, TIAM1, NUP153, ERO1A, ELMO1, TCF12, MYO5A, OSBPL11, PPP2R1B, CRLF2, TAOK3, GFPT1, KIFC1, TNFSF15, DIS3, H2BC5, WAC, SLC16A1, FNBP1, SLK, KIF2A, TRAPPC9, KDELR3, SRSF6, YIPF6, ANKRD26, RABGEF1, ERI1, EIF2S1, RAB7A, RRAGC, DNA2, H4C9, PTPN4, RHOB, RNF34, NOP58, IGFBP3, PELI1, TNKS, PIK3C3, GNG2, LNPEP, PPP1CB, APBB1IP, UBE2D1, CALM1, KIF27, DENND5B, CAPZA2, DENND1B, MCL1, SEPTIN7, NUP155, PPP1R12A, PICALM, DAB2IP, SF3B4, PJA2, CSNK2A1, PIK3R1, DNM1, HSPA2, PTGES3, CCNG1, RAB36, ATP7A, STAT3, RABGAP1, DNAJB9, GATAD2B, MASTL, PCNA, KIF13B, UTP20, DCP2, SPAST, GNG13, DOCK10, NSUN2, FIP1L1, FCHO2, KIF5B, ZC3HAV1, BCL2L11, NDRG1, TPX2, UTP4, UBE3D, KIF21A, DNAJB6, MARCO, WDR33, DUSP4, BAG5, ACBD3, TMED7, COP1, GJB2, PRKAG1, CSNK1A1, PUM1, KIF9, RGCC, KRAS, TERF1, SEC24D, IL32, MYLIP, RSF1, RAB10, ATF6, UBE4A, PTPRC, KIF3A, UBE2D3, CD55, H2AC18, CCNT1, ETS2, PLK2, H3-3A, JMY, STAM2, RNF111, NPEPPS, ABCE1, NCAPG, RAPGEF2, KIF16B, CDC37L1, EGLN1, CCNC, AAK1, NHS, BLZF1, AGO2, EDEM1, TAF15, RNF41, YWHAQ, MAPRE1, SIRPG, COPA, NF2, H3-3B, PTEN, LAMTOR3, BACH1, DUSP1, DERL1, EIF4A1, FTH1, WIPF2, RAB3GAP2, PKN2, NCOR1, SEC22C, RLIM, CEP135, FER, STAG2, STIP1, UBE2G1, DNAJB11, NR4A1, PPP1R15A, RHOA, TUT7, DBF4, EIF4G2, CCNK, KMT5A, ATP6V0A2, ANKRD28, SSR1, EGR2, CASC3, ITGAL, PHIP, ANKRD27, ARCN1, MALT1, PLAT, PAPOLA, SHOC2, CTR9, RAP1B, TAGAP, WBP11, BRAF, PPP2R2A, CTLA4, HSPA1B, TSLIG3B, IER3, MZT1, EPS15, RIOK2, KIF20B, VRK2, PAN3, CDC23, XRN2, UBE2L3, LMAN1, SEC24A, PEX13, BCL2A1, KAT6A, TXNRD1, RRM2, GLMN, SMAD4, PRKACB, HSPA9, TAF2, QKI, USO1, CLSPN, NCK1, LNX1, CCL20, UBE2Q2, KIF14, ARIH1, TUBA1A, DIAPH3, NUP160, UBE2E3, ARPP19, NIPSNAP2, PIK3C2A, VTA1, HIPK1, ARMCX3, DCP1A, CDKN1A, PIAS1, RNF20, DEPDC5, DUSP6, RHOV, TRAPPC8, SET, FBXO30, BLTP3B, H1-3, FAM131B, RNF168, HSP90B1, HERPUD1, CALU, SOCS3, RHOH, RALA, NUS1, RAD21, MIS18BP1, USP7, RASGRF2, GNAI3, LRR1, EFTUD2, NCOA2, ARHGAP5, XPO1, FBXO11, PPP2CB, ERLEC1, RRM2B, ANAPC1, CD2

Column: 41598_2023_44174_MOESM15_ESM.xlsx-Table_S15-Unnamed_4
Caption: lymphoma type (88% in FL and 99% in CLL) (Supplementary Fig. S11 and Table **S15**)  Supplementary Table S15
Genes (87): RPL41, TRIM38, HNRNPL, ARFGAP1, UPF1, OAZ2, RPS3, HLA-C, GTF2F1, FUS, MAU2, YWHAB, SUN2, B2M, PIK3CD, CAP1, MYO9B, UBN1, SMARCD2, RPL3, MZT2B, RPL12, FKBPL, HIF1A, CDC34, GSDMD, NUDC, HMGB1, PFKL, ARF5, ELF1, INPP5D, ATP6V0A1, EXOC7, MXD4, FGD2, RPL30, ACTG1, VHL, H2AZ1, GRB2, RPL13A, STUB1, MCFD2, SUGP1, GGA2, RPS29, ARHGEF1, SKIC2, PRPF6, HNRNPK, PSMD2, XRCC6, SEC24C, STK24, HDAC1, PRKACA, HLA-A, MAP2K3, ETS1, HLA-B, MAP4K4, RPL9, RPS18, PSMB8, GNAI2, HLA-DPB1, ARPC2, INPPL1, HNRNPH1, ACTB, TMC6, RPL39, GABARAP, RBL2, RPS2, RPS6, SEMA7A, ITSN2, TXLNA, IRF7, EEF1G, OAZ1, SMARCB1, MRPL28, HLA-E, RGP1

Column: 41598_2023_44174_MOESM8_ESM.xlsx-Table_S8-Table_S8_GSEA_core_enrichments_for_the_signature_of_overexpressed_genes_in_LN_vs_PB_showed_in_Figure_3A_and_Figure_4
Caption: microenvironment in the lymph node (e.g. FOSB, DUSP1, CD69, NR4A2 and KLF10) (Supplementary Table **S8**)  Supplementary Table S8
Genes (136): CHAC2, GLS, MTHFD2, REV3L, IVNS1ABP, TXN, ARHGAP15, MELK, EIF4A1, SRGN, H2AC18, CKS2, GPR82, KLHL8, GPR183, PNP, EGR1, PTGER4, SOCS3, RGS2, FOS, PRKCQ, ECT2, NAMPT, RRM1, RPL22L1, CDC25A, BICD1, WNT5B, CDK1, THEMIS, BUB1, IL32, LY9, EVI2A, CD83, ZBTB10, CHRNA1, TTK, DNAJB1, PCNA, PLK2, FOSB, MORF4L2, SGK1, WDR33, MRPL42, DUSP4, CCNB1, HELLS, DEPDC1B, KPNA2, SRSF7, CLK1, ZNF451, RGCC, HSF5, LARS2, SIRPG, NCAPG, TENT5C, GFI1, SIK1, CENPF, JUN, DIAPH3, RRM2, CDKN3, ZFAND5, TAF1D, KIF11, NDFIP2, GZMK, CSRNP1, FYB1, DDX21, SUCLA2, CD40LG, SRSF3, DUSP1, DUSP2, LYAR, DLGAP5, RACGAP1, EGR2, NGLY1, EIF5, RGS1, PSMB2, CD69, MCTP2, HNRNPM, ATP6V1C1, GADD45B, DUSP6, CD2, PPP1R15A, EZH2, VCAM1, CTSC, CD3D, KIF23, KLF10, UGT8, NR4A2, ST8SIA4, PHTF1, NR4A1, HNRNPAB, ANLN, EXO1, RRP12, KIFC1, TULP2, BCL11B, E2F8, SKIL, DIO1, CENPE, QPCT, TIAM1, SLC2A3, CLSPN, KLF6, NABP1, TNF, GMNN, SERTAD1, SLC16A1, CHORDC1, ASPM, LDHA, CYTIP, PRR11, STK17B, ETNK1

Column: 41598_2023_44174_MOESM8_ESM.xlsx-Table_S8-Unnamed_6
Caption: microenvironment in the lymph node (e.g. FOSB, DUSP1, CD69, NR4A2 and KLF10) (Supplementary Table **S8**)  Supplementary Table S8
Genes (48): PHACTR1, CHORDC1, DUSP2, DUSP1, KLF6, ZNF451, REV3L, SUCLA2, PLK3, EIF4A1, HEATR1, NAMPT, CCL3, UGT8, SGK1, MORF4L2, CCL4, RRM1, PNP, CYTIP, CLK1, HSPD1, ATAD1, ZBTB10, EIF5, ZNF791, EGR2, IVNS1ABP, GLS, RASGEF1B, CD69, FOSB, RGCC, DUSP4, KLF10, TENT5C, SRGN, ARHGAP15, STK17B, RGS2, WDR33, GPR82, H2AC18, HELLS, TAF1D, KLHL8, NR4A2, DDX21

Column: 41598_2023_44174_MOESM8_ESM.xlsx-Table_S8-Unnamed_12
Caption: microenvironment in the lymph node (e.g. FOSB, DUSP1, CD69, NR4A2 and KLF10) (Supplementary Table **S8**)  Supplementary Table S8
Genes (86): DUSP2, FOSB, GPR183, PHACTR1, HSPA1A, H2AC18, EGR1, PPP1R15A, MORF4L2, RGS1, STK17B, CCNL1, BICD1, SKIL, DUSP1, KLF10, H1-2, H2BC5, ETNK1, EZH2, JUNB, PNP, PER1, UBE2S, MCTP2, WDR33, CSRNP1, RGS2, CXCR5, NAF1, SNX29, HNRNPM, NAMPT, CLK1, MATR3, SRGN, PTGER4, SIK1, MYC, GLS, RASGEF1B, SRSF3, TNS3, DNAJB1, PSMB2, RRM1, ZFAND5, HSPA1B, NGLY1, CD69, TENT5C, SLC2A3, CHORDC1, KLF6, CD83, MTHFD2, HNRNPAB, FOS, H2AC19, RRP12, LY9, EIF5, TP53BP1, NR4A2, JUN, NR4A1, ARHGAP15, ZNF451, IVNS1ABP, SRSF7, TNF, MRPL42, RGCC, RBM8A, KPNA2, ABCG1, EIF4A1, ZBTB10, RPL22L1, DDX21, KLF4, REV3L, ATAD1, CYTIP, TAF1D, GADD45B

Column: 41598_2023_44174_MOESM8_ESM.xlsx-Table_S8-Unnamed_18
Caption: microenvironment in the lymph node (e.g. FOSB, DUSP1, CD69, NR4A2 and KLF10) (Supplementary Table **S8**)  Supplementary Table S8
Genes (58): TUBB2A, CD69, CFLAR, CD44, ZFP36, MXD1, BTG3, TNFSF9, RHOB, NFKBIA, KLF6, SAT1, STAT5A, SIK1, RIPK2, PDE4B, TNFAIP3, EIF1, DNAJB4, SLC2A3, KLF4, FOS, TNF, TIPARP, BCL2A1, FOSB, ICOSLG, NR4A2, CCNL1, JUN, NFKB1, DUSP2, EGR1, DUSP5, DUSP1, TGIF1, SQSTM1, PER1, LITAF, KLF2, SOD2, RELA, IL6ST, TANK, ZBTB10, BHLHE40, KLF10, CD83, KDM6B, BCL6, CDKN1A, GADD45B, BTG2, NAMPT, REL, NFE2L2, PPP1R15A, PNRC1

Column: 41598_2023_44174_MOESM8_ESM.xlsx-Table_S8-Unnamed_24
Caption: microenvironment in the lymph node (e.g. FOSB, DUSP1, CD69, NR4A2 and KLF10) (Supplementary Table **S8**)  Supplementary Table S8
Genes (27): PPP2CA, FXR1, GSPT1, TCERG1, AGFG1, WIPF2, UBE2D3, ZNFX1, AMD1, DCP1A, PSEN1, ZCCHC10, XPO4, ZNF24, RAD21, TULP4, DCTN6, MORF4L2, DNAJB6, RHEB, PPP2R2A, TOP1, KPNB1, JMJD1C, NCOA3, PPP6R3, KRAS

Column: 41598_2023_44174_MOESM8_ESM.xlsx-Table_S8-Unnamed_30
Caption: microenvironment in the lymph node (e.g. FOSB, DUSP1, CD69, NR4A2 and KLF10) (Supplementary Table **S8**)  Supplementary Table S8
Genes (35): NDUFB1, UQCR10, NDUFV1, UQCR11, NDUFA2, NDUFA1, NDUFB10, ETFB, TIMMDC1, UQCRB, NDUFB9, NDUFAF2, NDUFB2, COX11, COX6C, COX6B1, NDUFA3, NDUFS8, NDUFS7, COX5B, CYC1, UQCRH, UQCRC1, NDUFA11, NDUFB7, NDUFC2, NDUFA12, SURF1, COX8A, COX14, SDHC, NDUFA7, NDUFB11, NDUFA13, NDUFC1

Column: 41598_2023_44174_MOESM8_ESM.xlsx-Table_S8-Unnamed_36
Caption: microenvironment in the lymph node (e.g. FOSB, DUSP1, CD69, NR4A2 and KLF10) (Supplementary Table **S8**)  Supplementary Table S8
Genes (18): NDUFB1, NDUFS7, NDUFB9, NDUFB2, COXFA4, NDUFA2, ATP6AP1, NDUFS8, NDUFB7, NDUFB8, NDUFV1, NDUFA3, NDUFA11, NDUFB10, NDUFC1, NDUFC2, NDUFA7, NDUFB5
